Paper: PMC10137067
Source: Rummagene, which extracts columns of genes from supplementary tables. Genes are given as human symbols even where the study used another organism, and not in the table's order.

Column: cancers-15-02338.nxml--PRF-Related_Gene
Caption: over the green and yellow modules and contributed to immune and cell-cycle-regulation-related functions, respectively (**Table 3**)  Characteristics of the PRF-related genesIRS1TBX21CCR7SLAMF6IL6STNFIL3SPNPRKCQLY9CDC26UBE2SBAG2MAD2L1BPSIRT2
Genes (14): BAG2, CCR7, CDC26, IL6ST, IRS1, LY9, MAD2L1BP, NFIL3, PRKCQ, SIRT2, SLAMF6, SPN, TBX21, UBE2S
